Gene lists read by software from the paper's tables and supplementary files (Rummagene). Names were converted to human gene symbols, whatever the organism studied; row order is not kept.

Genes (11): AOAH, CARD8, CFAP418, COL26A1, CRNKL1, HSH2D, RIBC2, SBK3, SIGLEC12, STAU2, ZNF117
Column: 12886_2023_2936_MOESM2_ESM.docx-0-Gene
Caption: Supplementary Material 2

Paper: PMC10173570
